Paper: PMC5794178
Source: Rummagene, which extracts columns of genes from supplementary tables. Genes are given as human symbols even where the study used another organism, and not in the table's order.

Column: pone.0192264.s004.docx-0-Symbol
Caption: in vivo indicates that 50 genes were commonly altered after loss of MALAT-1 (see **S4 Table**)  The comparison of differentially expressed gene in Panc1 cells and Malat1 transgenic mouse tumors.Mouse: 1251 genes differentially expressed (p<0.05, fold >1.5). Panc1: 890 genes differentially expressed (p<0.05, fold >1.5). Common genes: 50.(DOCX)  Click here for additional data file
Genes (49): ALDH1A3, ASS1, BAG2, BCAS1, CCN5, CEBPA, CENPM, CPXM1, DKK3, FAM174B, FOXA1, GPD1L, H1-2, IGFBP5, INHBB, LHFPL2, LMNA, LYN, MAL2, MDK, MYD88, MYLIP, NCBP2, NDRG1, NOTCH3, OLFM1, PARP14, PHGDH, PMEPA1, PPM1H, PSPH, PTBP2, RIOK3, S1PR3, SERPINA3, SLC16A3, SLC7A2, STAT1, TACSTD2, TAGLN, TBC1D9, TBX2, TENT5A, TFF1, TMEM64, TSKU, TSPAN6, UNC93B1, VPS37B

Column: pone.0192264.s002.docx-0-Gene_Name
Caption: One-step Kit (Bio-Rad, Hercules, CA). Primers for human and mouse genes are summarized in **S2**  Human primers used for real time-PCR.(DOCX)  Click here for additional data file
Genes (6): APAF1, CD44, NRAS, PCNA, SMAD3, SPRY2
